Gene lists read by software from the paper's tables and supplementary files (Rummagene). Names were converted to human gene symbols, whatever the organism studied; row order is not kept.

Genes (5): DSPP, MYO7A, MARVELD2, USH2A, FOXC1
Column: imcrj-13-291.nxml--Genes
Caption: related MAF=0.00002. This mutation is reported for the first time in one Iranian family (**Table 1**)  All Changes in the Case Which Were Revealed by Next Generation SequencingMYO7AMARVELD2DSPPUSH2AFOXC1

Paper: PMC7434373
